Source: Rummagene, which extracts columns of genes from supplementary tables. Genes are given as human symbols even where the study used another organism, and not in the table's order.

Genes (115): ABT1 ACVR2B ANXA1 ARHGAP28 ARID5B ATG16L1 ATG9A ATP1A1 ATP6V1F BACH1 BCL11A BRAP BRMS1L CALM1 CALM3 CASP3 CCDC47 CCND2 CDKN1B CEMIP2 CKAP2L CPEB3 DCTN4 DFFA E2F7 EEF2 EPHA7 ESPL1 EXOC8 FAM135A FKTN FOXJ3 GATA6 GLTP GMFB GOT2 GRPEL2 GSTK1 H2BC5 HAND1 HMGA2 HOXA5 HOXA7 HOXA9 HOXB7 HOXB8 HOXC8 HOXD8 HSPA4L IGDCC4 IGF2BP1 IGF2BP3 KCNJ2 KIF18B KMT2C KPNA5 LCOR LIN28B LRIG3 MAPK1 MED10 MED13 MIEF1 MMS22L MRPL35 NAP1L1 NAP1L4 NARS1 NHLRC3 NOTCH2 NR2F6 NUP155 NXPE3 PALLD PDCD4 PGAM1 PHC3 POTEG PPP1R15B PROSER1 PRPF8 RAB31 RALGPS2 RDH10 RFC2 RGL2 RPS2 RTL8A RTL8C RUFY2 SH3GL3 SKI SLC20A1 SLC35E2B SLC9A7 SMC3 SP100 SPTSSA SRP9 SRRT STK40 TGFBR3 TIMM23 TMEM161B TRAP1 TSKU TSPAN12 TSPAN3 TUT4 U2AF2 YIPF6 YOD1 ZNF581 ZNF850 ZSWIM1
Column: 40104_2024_1008_MOESM4_ESM.xlsx-Common_element_EXCL_UF-EVS-Unnamed_57

Genes (660): ABCC8 ABHD18 ACKR3 ACSL4 ACSM3 ACTG1 ADPRS AHR AK2 AKAP11 AKAP5 AKIRIN1 AKIRIN2 ALG8 ALX1 AMOT ANKFY1 ANKRD46 ANKRD52 ANP32E AP3M1 APAF1 APPBP2 ARHGAP21 ARK2N ARL5B ARL6IP1 ARL8A ARRDC3 ASAP1 ASB6 ASCC3 ASF1B ASNS ASPM ASPNAT ATAD2B ATF7IP ATG2B ATP11A ATP2B4 ATP5MC3 ATP5MJ ATP6AP1 ATP6V0B ATXN7L3B AXL B4GALT1 B4GALT4 BAHD1 BAMBI BAP1 BASP1 BCL10 BCL2L12 BCL2L2 BCOR BHLHE40 BIRC3 BLOC1S2 BLZF1 BMPR2 BPTF BRAF BTG1 C5orf22 C5orf24 CALD1 CALU CAMSAP2 CAND1 CAPZA2 CASP8AP2 CAV1 CBX5 CC2D2A CCDC126 CCNB1 CCNJ CCT3 CCT5 CD164 CDC50A CDK12 CDK16 CDK2 CDR2 CDYL CEBPG CELF2 CENPQ CEP350 CFL1 CHD1 CHD4 CHD7 CHERP CHP1 CLNS1A CLSTN1 CNIH1 CNNM2 CNNM4 CNOT7 COL1A2 COL3A1 COL8A2 COPG1 CPE CREBL2 CRYZ CSDE1 CSGALNACT2 CSNK1D CSNK1E CSNK2A1 CTDSPL CTNND1 CWC27 CYSTM1 DAPK1 DCAF12 DCDC2 DCP2 DDX18 DDX24 DDX5 DDX6 DEGS1 DENND4B DENND6A DERL2 DESI2 DGCR8 DHX9 DICER1 DIP2A DNAJA1 DNAJB9 DNAJC27 DNPEP DOC2A DPM1 DPP8 DPY30 DR1 DSEL DST DUSP2 E2F2 E2F6 EBF2 EBP EEA1 EEF1A1 EEIG2 EIF4G1 EIF4G2 ELAVL1 ELF2 ENO1 ENPP4 ENTPD4 EPHA3 ERCC6 ERF ERRFI1 FAM111B FAM168A FAM20B FAM216A FAM241A FAM43A FBL FBN1 FBRSL1 FBXO22 FBXO30 FHIP1A FIS1 FJX1 FLNC FNDC3B FNIP1 FOS FSCN1 FUCA1 FXR1 G2E3 G3BP1 GALNT6 GBE1 GC GCAT GDF11 GGPS1 GIT2 GLRX3 GNG5 GPATCH8 GPR27 GPRC5A GUCY1A1 H2AX H3-3B H3C1 HAUS2 HCFC1 HEATR1 HECTD1 HECTD4 HELLS HELZ HEY1 HIF1A HIPK2 HMGB2 HMGCS1 HMGXB4 HOOK3 HOXA13 HOXB4 HOXB6 HOXC6 HSP90AA1 HSP90AB1 HSPA1A HSPA8 HSPA9 HYCC1 IDH1 IFIH1 IFT140 IGDCC3 IGFBP7 IL10RB ING5 INTS14 IPO7 IPO8 IREB2 ITGA3 ITGB1 ITGB8 ITPRIPL2 JAGN1 JAM3 JUN JUNB KDELR1 KDELR2 KDM5A KHDC4 KIF2A KIF5B KLHL28 KLHL29 KMT2D KMT5A KMT5B KNL1 KPNA2 KPNA6 KRABD2 L3MBTL2 LAMTOR5 LAPTM4B LARP4 LDB1 LDB2 LDHB LEMD3 LMNB1 LNPEP LONP2 LPAR1 LRRC57 LRRC8D LSM6 LTAP1 MAGT1 MAML1 MAML3 MAP3K21 MAP3K9 MARCHF7 MAU2 MBNL1 MBNL3 MCL1 MCM3 MCM3AP MDC1 MDM2 MED17 MED31 MEPCE METTL17 MGAT4B MICA MID1IP1 MIDN MIER1 MIER3 MIS12 MKI67 MLH3 MOAP1 MOSPD1 MRPL34 MRPL39 MRPL50 MRPS16 MRPS17 MSH2 MT-ATP8 MT-CO3 MT-ND4 MT-ND5 MTF2 MTHFR MTMR14 MTNAP1 MYBL1 MYC MYDGF MYO19 MYO1E MYO5A MYOF NAA30 NDC1 NDFIP2 NDUFC2 NDUFV3 NF1 NFATC3 NFYA NHLRC2 NKRF NME4 NOL10 NOLC1 NPAT NR2C2 NR4A2 NR6A1 NRARP NRXN3 NSD1 NT5C2 NUCKS1 NUCLEOLIN NUDT15 NUFIP2 NUP205 NUP58 NUP62 OPA1 OR11H4 OTUD6B P2RY1 P4HTM PAFAH1B2 PAN2 PANK2 PAPOLA PARD6B PARS2 PAX3 PCGF2 PCTP PCYOX1L PDCL PDE12 PDP1 PEG10 PERP PFKFB3 PHF10 PHF8 PHTF2 PIGO PITHD1 PKP4 PLAT PLEKHA1 PLEKHA8 PLK1 PLSCR4 PLXNA1 PMAIP1 PMPCA PNN PNPO POFUT4 POLDIP3 PPA1 PPAN-P2RY11 PPP1CA PPP1CC PPP1R2 PPP1R3B PPP2CA PPP2R1A PPP4C PPP4R1 PPRC1 PPTC7 PRAF2 PRDM4 PREB PRELID2 PREPL PRR12 PRR3 PRSS23 PRTG PSMB2 PSMB6 PSMD11 PSMD13 PSMD7 PSME4 PSMG2 PTCHD1 PTP4A1 PTPN2 PTPN4 PTPRG PURA PXK PYGO1 RAB10 RAB23 RAB29 RAB2B RAB3IP RAC1 RAD1 RANBP2 RASGRP1 RASSF3 RASSF5 RBBP6 RBM8A RBPJ RC3H1 REPIN1 REV3L RFX1 RGS16 RGS17 RHEB RHOA RHOBTB3 RIOX1 RLIM RMDN1 RNASEH2B RNF10 RNF111 RNF122 RNF41 RNF44 RPA1 RPL17-C18orf32 RPS25 RPS29 RSL1D1 RTN4 RUFY3 S100PBP S1PR1 SACK1D SATB2 SCAF11 SCAMP1 SCD SDE2 SEC23IP SELENOK SERPINE1 SERTAD2 SESN2 SF3B1 SFMBT1 SGMS2 SHOC2 SKP2 SLAIN1 SLC16A1 SLC25A28 SLC25A32 SLC30A1 SLC35A4 SLC4A7 SLC5A6 SLC66A1 SLC71A2 SLC7A1 SLC7A11 SLC9A6 SLFN11 SMAD7 SMG7 SMIM13 SNRPF SNTB2 SNX16 SON SOWAHC SP1 SP3 SPG21 SREK1IP1 SRPK1 SRPRB SRSF11 SSR1 SSX2IP STAG1 STK17B STOX2 STPG1 STUB1 STX16 STX3 STXBP5 SUSD6 SYNCRIP TAF5L TASOR2 TBC1D14 TBC1D20 TBL1XR1 TENT4B TES TET1 TFRC TGFB1I1 THAP2 THBS2 TIGD5 TIMM10B TIPRL TJP1 TM7SF3 TM9SF3 TMBIM6 TMED2 TMEM121B TMEM170B TMEM178B TMEM181 TMEM209 TMEM243 TMEM38B TMEM41A TMLHE TMOD2 TMPO TMTC3 TNFRSF11B TNPO1 TNRC6A TNRC6B TOB1 TOPORS TRIB1 TRIM27 TRIM37 TRIM41 TRIM44 TRIM65 TRMT1L TSC22D3 TSPAN14 TSPAN6 TSPYL1 TTC17 TTI1 TUB TULP4 TXNDC12 TXNDC16 UBE2E1 UBE2K UBE2R2 UBE2W UGCG UHMK1 UPF3B USP11 USP25 USP31 USP36 VAMP3 VAMP7 VANGL1 VASH1 VCAN VIM VLDLR VPS72 WASL WBP1L WDCP WDR3 WDR6 WDR74 WDR82 WDR91 WIPI1 WWC1 XBP1 XPO5 XRCC5 XYLT2 YAF2 YARS2 YIPF3 YPEL5 YTHDF1 YWHAB ZBTB26 ZBTB33 ZBTB37 ZCCHC14 ZCCHC9 ZDHHC5 ZFAND6 ZFHX4 ZMYND11 ZNF100 ZNF121 ZNF146 ZNF148 ZNF223 ZNF224 ZNF254 ZNF260 ZNF264 ZNF280B ZNF281 ZNF283 ZNF461 ZNF462 ZNF473 ZNF507 ZNF512B ZNF525 ZNF544 ZNF557 ZNF561 ZNF614 ZNF644 ZNF691 ZNF770 ZXDA
Column: 40104_2024_1008_MOESM4_ESM.xlsx-Common_element_EXCL_UF-EVS-Unnamed_58

Genes (83): ABHD2 ACER2 ADGRE2 AJUBA ALDOA ARMH4 ATF4 BCAR3 BEST3 BUB1 CACNB3 CD8A CDK5R1 CDV3 CHD2 CKB CTPS1 ETS2 FMNL3 FMO4 FYRD1 GFI1 GGA3 GNL1 GPS1 GRPEL2 H2BC5 HERC2 HMGA1 HOXA10 HSD17B10 HTR1D IARS1 KCTD21 KIF27 KLHDC8B LAMB2 LHX2 MAPRE1 MAT2A MBD4 MFHAS1 MIEF1 MSH6 MT-ATP6 MT-CO3 MT-ND5 MTUS1 NEMP1 NSD3 NUP155 PALD1 PAXBP1 PBX1 PLEKHA3 POLR2D PRKACA PRUNE2 RAB11FIP4 RCC2 REEP5 RRP1B RSPO2 RTF1 SALL3 SARAF SLC23A2 SLC30A6 SLC35G1 SLC6A15 SLC9A7 SMCR8 SNX9 SUOX TLE3 TRA2A TRPC3 TUBB TXLNA TXNDC5 VCF1 ZCCHC3 ZNF609
Column: 40104_2024_1008_MOESM4_ESM.xlsx-Common_element_EXCL_UF-EVS-Unnamed_60

Genes (58): ACVR2B ARID5B ATP6V1F BACH1 BRAP CALM1 CALM3 CDKN1B DCTN4 DFFA E2F7 EXOC8 FAM135A FAS GATA6 HMGA2 HOXA5 HOXA9 HOXB7 HOXB8 HOXC8 HSPA4L IGDCC4 IGF2BP3 ING5 KCNJ2 KMT2D LCOR LRIG3 MAP3K2 MAPK1 MED10 MEIS1 MEPCE MMS22L MRPS26 MRPS35 NAP1L1 NXPE3 PDE12 PPP1R15B RACK1 RDX RGL2 RTL8A RTL8C SLC35E2B SP100 SPTSSA SRP9 SRRT TGFBR3 TSPAN12 TSPAN3 YIPF6 YOD1 ZNF850 ZSWIM1
Column: 40104_2024_1008_MOESM4_ESM.xlsx-Common_element_EXCL_UF-EVS-Unnamed_61

Genes (640): ABCC8 ABHD18 ABT1 ACKR3 ACSM3 ACTG1 ADPRS AHR AK2 AKAP11 AKIRIN1 AKIRIN2 ALG8 ALKBH3 AMOT AMOTL2 ANKFY1 ANKRD46 ANKRD52 ANXA1 AP3M1 APAF1 APOBEC3C APPBP2 ARHGAP21 ARHGAP28 ARIH2 ARK2N ARL5B ARL6IP1 ARRDC3 ASAP1 ASB6 ASCC3 ASF1B ASPM ATAD2B ATF7IP ATG16L1 ATG9A ATP11A ATP2B4 ATP5MC3 ATP5MJ ATP6AP1 ATP6V0B ATXN7L3B AXL B4GALT1 B4GALT4 BAHD1 BAMBI BAP1 BASP1 BCL10 BCL11A BCL2L12 BCL2L2 BCOR BHLHE40 BIRC3 BLOC1S2 BLZF1 BMPR2 BNIP2 BPTF BRAF BRD2 BTG1 BTG3 C3orf38 C5orf22 C5orf24 CALD1 CALU CAPRIN2 CAPZA2 CAV1 CBX5 CC2D2A CCDC126 CCDC47 CCNB1 CCND2 CCNJ CCT3 CCT5 CDC50A CDIN1 CDK12 CDK16 CDK19 CDK2 CDKN1A CDR2 CDYL CEBPG CELF2 CENPQ CEP350 CFL1 CHCHD5 CHD7 CHERP CLSTN1 CMTR2 CNIH1 CNN3 CNNM2 CNNM4 CNOT7 COL1A2 COL3A1 COL8A2 COPG1 CPD CPE CPEB3 CPSF6 CREBL2 CRKL CRYZ CS CSDE1 CSGALNACT2 CSNK1D CSNK1E CSNK2A1 CTNND1 CYSTM1 DAPK1 DCAF12 DCDC2 DCP2 DDX18 DDX5 DDX6 DENND4B DENND6A DEPDC1 DERL2 DESI2 DGCR8 DHX9 DICER1 DIP2A DNAJC27 DNPEP DOC2A DPM1 DPP8 DPY30 DSEL DST DYRK1A E2F2 E2F6 EBF2 EEA1 EEF2 EIF4G1 ELAVL1 ELF2 ENTPD4 EPHA3 EPHA7 ERCC6 ESPL1 FAM168A FAM20B FAM43A FAM89A FBL FBN1 FBRSL1 FBXO3 FBXO45 FHIP1A FJX1 FKTN FLNC FNIP1 FOXJ3 FSCN1 FXR1 G2E3 G3BP1 GALNT6 GAN GBE1 GC GCAT GFOD1 GINS1 GLRX3 GNG5 GPATCH8 GPR27 H2AX H3-3B H3C1 HAND1 HAUS2 HCFC1 HCN3 HEATR1 HECTD1 HECTD4 HELLS HELZ HIF1A HMGXB4 HNRNPU HOOK3 HOXA7 HOXB6 HOXC6 HSP90AA1 HSPA1A HYCC1 ICOSLG IDH1 IFIH1 IFT140 IGDCC3 IGF2BP1 IGFBP7 ILF2 INTS14 IPO7 IPO8 IREB2 ITGA3 ITGB1 ITGB8 ITPRIPL2 JAGN1 JAM3 JPH1 JUN JUNB KDELR2 KDM5A KHDC4 KIF2A KIF5B KIFBP KLHL15 KLHL28 KLHL29 KMT5A KMT5B KNL1 KPNA2 KPNA5 LAMTOR5 LAPTM4B LARP4 LARS1 LDB1 LDB2 LDHB LEMD3 LIN28B LNPEP LONP2 LPAR1 LRIG2 LRRC57 LRWD1 LTAP1 MAGT1 MAML3 MAP1A MAP3K21 MAP3K7 MARCHF7 MAU2 MBNL1 MBNL3 MCL1 MCM3 MCM3AP MDC1 MDM2 MED13 MED31 METTL17 MGAT4B MICA MID1IP1 MIER1 MIER3 MIS12 MKI67 MLH3 MOAP1 MOSPD1 MRPL34 MRPL35 MRPL39 MRPL50 MRPS16 MRPS17 MSH2 MT-CO3 MTF2 MTHFR MTMR14 MTNAP1 MYBL1 MYC MYDGF MYO1E MYO5A MYOF NAA10 NAA30 NARS1 NAT10 NDC1 NDFIP2 NDUFA12 NDUFC2 NDUFV3 NF1 NFATC3 NHLRC2 NHLRC3 NKRF NME4 NOL10 NOLC1 NPAT NPM1 NR2C2 NR2F6 NR4A2 NR6A1 NRARP NRAS NRG2 NRXN3 NSD1 NT5C2 NUCKS1 NUCLEOLIN NUDT15 NUFIP2 NUP205 NUP62 ONECUT2 OPA1 OR11H4 OTUD6B P2RY1 P4HTM PAFAH1B2 PALLD PAN2 PAPOLA PARD6B PARS2 PAX3 PAX9 PCGF2 PCTP PCYOX1L PDCL PDP1 PDP2 PEG10 PFKFB3 PFN2 PHC3 PHF10 PHF8 PHTF2 PIGO PKP4 PLA2G12A PLAT PLEKHA8 PLK1 PLSCR4 PLXNA1 PMPCA PNN POFUT4 POU2F2 PPAN-P2RY11 PPIG PPP1CA PPP1CC PPP1R2 PPP1R3B PPP2CA PPP2R1A PPP4C PPP4R1 PPP5C PPRC1 PPTC7 PRAF2 PRDM5 PREB PRELID2 PRICKLE1 PRPF8 PRR3 PRSS23 PRTG PSMB2 PSMB6 PSMD11 PSMD13 PSME4 PSMG2 PTCHD1 PTP4A1 PTPN2 PTPN4 PTPRG PURA PXK PYGO1 QSER1 RAB10 RAB23 RAB29 RAB31 RAB3IP RAC1 RAD1 RALGPS2 RANBP2 RAP1A RAP2B RASSF3 RBBP6 RBM38 RBM8A RBPJ RC3H1 RDH10 REPIN1 REV3L RFX1 RGS17 RHEB RHOA RHOBTB3 RHOU RICTOR RIMKLB RIMOC1 RIOX1 RMDN1 RNF10 RNF111 RNF122 RNF41 RNF44 RPA1 RPS25 RPS29 RTN4 RUFY2 RUFY3 S100PBP S1PR1 SATB2 SCAF11 SCAMP1 SCD SDE2 SEC23IP SENP2 SERPINE1 SERTAD2 SESN2 SETD1B SFMBT1 SGMS2 SGPL1 SHOC2 SKI SKP2 SLAIN1 SLC16A1 SLC20A1 SLC25A32 SLC30A1 SLC4A7 SLC5A6 SLC66A1 SLC7A11 SLC9A6 SMARCD1 SMC3 SMIM13 SNRNP48 SNRPF SNX16 SON SP1 SP3 SPG21 SREK1IP1 SRSF11 SSR1 SSX2IP STAG1 STAT3 STK17B STK40 STOX2 STPG1 STUB1 STX16 STX3 SUPT4H1 SUSD6 SYNCRIP SYNRG SYPL1 TAF5L TAOK2 TASOR2 TBC1D14 TBC1D20 TBL1XR1 TES TET1 TFAM TFAP2A TFRC TGFB1I1 THBS2 TIGD5 TIMM10B TIMM23 TIPRL TJP1 TM7SF3 TMBIM6 TMED2 TMEM121B TMEM161B TMEM178B TMEM243 TMEM38B TMEM41A TMLHE TMOD2 TMPO TMTC3 TNFRSF11B TNPO1 TNRC6A TNRC6B TOB1 TRAP1 TRIB1 TRIM27 TRIM37 TRIM44 TRIM65 TRMT1L TSC22D3 TSPAN14 TSPYL1 TTC17 TTI1 TUB TULP4 TXNDC12 TXNDC16 U2AF2 UBE2E1 UBE2R2 UBE2W UBQLN1 UBXN1 UHMK1 USP1 USP11 USP25 USP31 USP36 VAMP7 VASH1 VASH2 VCAN VIM VLDLR VPS33A WASL WDR3 WDR6 WDR82 WDR91 WIPI1 WWC1 XBP1 XYLT2 YAF2 YPEL5 YTHDF1 YWHAB YY1 ZBTB26 ZBTB33 ZBTB37 ZCCHC14 ZCCHC9 ZDHHC5 ZFHX4 ZMYND11 ZNF146 ZNF148 ZNF223 ZNF260 ZNF264 ZNF281 ZNF283 ZNF462 ZNF473 ZNF507 ZNF512B ZNF525 ZNF544 ZNF557 ZNF561 ZNF567 ZNF614 ZNF644 ZNF691 ZNF770 ZXDA
Column: 40104_2024_1008_MOESM4_ESM.xlsx-Common_element_EXCL_UF-EVS-Unnamed_62

Genes (85): AKT1 APOE ARL15 ATF7IP CAV2 CCDC59 CCDC80 CCNL1 CEP55 CNEP1R1 COL4A5 COX10 CREBZF CSRP2 DNAJA4 E2F2 EFHD2 EGF ETS2 FGF1 FGF2 FGF7 FICD FMC1-LUC7L2 FOXK2 FUT4 FXN GFPT2 GNAS GOLIM4 HGF HSD17B12 ID2 IGF1 IL6 JUNB KMT2A KRT7 LIN54 LUC7L2 MAP3K4 MAPK1 MAPK14 MAPK9 MCOLN2 MECP2 MED6 MET MTOR MTRF1L NACC1 OCIAD2 PAK4 PAQR5 PEDS1 PHF8 PIK3R1 PKM PNRC1 QKI RBM43 RGS17 SGPL1 SLC30A6 SLC67A1 SMARCA2 SOD2 STAT3 STC2 STK11 TAB2 TAF1D TMED5 TMEM161B TMEM18 TP53 TSPAN3 UBE2V1 UNC5C VPS33A VTA1 WNK2 ZNF384 ZNF585B ZXDB
Column: 40104_2024_1008_MOESM4_ESM.xlsx-Common_element_EXCL_UF-EVS-Unnamed_64

Genes (18): BLOC1S6 CD151 CD44 CDK17 CSNK1A1 DDIT4 DUSP5 ETNK1 GGA3 HLA-B MAPK8 PEDS1-UBE2V1 PTGS2 RGMB TFAM TOR1AIP2 UCK2 ZHX1
Column: 40104_2024_1008_MOESM4_ESM.xlsx-Common_element_EXCL_UF-EVS-Unnamed_65

Genes (258): AASDHPPT ABHD17B ACTR1B ADARB1 ADO AFDN AHRR AKAP11 ANKMY2 ANKRD42 AP1G1 APLP2 AQR ARFGEF1 ARHGEF12 ARHGEF2 ARPC1A ASAP1 ATL3 ATP6V1A ATRX AUP1 AVL9 B3GNT2 BACH1 BCL2L11 BGN BMP2K BRWD1 BTG2 C3 C6orf62 CACUL1 CALM2 CAPN2 CARD8 CASP14 CD164 CDC42SE2 CDC50A CDK5R1 CELF1 CEP350 CERK CHID1 CHORDC1 CLIP1 CMIP CNIH3 CNOT6L CPEB2 CRYBG3 CSDE1 CTDP1 CTSD CYP1B1 DBI DCP2 DCTN1 DDI2 DDX3X DENND11 DENND1B DGCR2 DHCR24 DIAPH2 DIP2B DIPK1B DLG1 DLL1 DPF2 DST DSTYK DYNLL2 EDEM3 EFEMP1 EIF4EBP2 ELK3 EMC1 EMP1 ENTPD6 EPG5 ERC1 ERGIC3 ETS1 EVI5 F11R FAS FASN FBN1 FBXO30 FEM1C FEN1 FH FN1 FNBP1 FOXA2 FRMD6 G2E3 G3BP1 G3BP2 GIGYF1 GLOD4 GLYR1 GNA12 GOLGA2 GOLGA8A GPAT4 GPD2 GREB1L GREM1 GTF3C1 HAS3 HCFC1 HDGF HEG1 HIPK3 HMCES HMGN4 HNRNPA2B1 HNRNPD HNRNPF HOXA9 HSDL1 HSPD1 HVCN1 IBTK IGF2BP1 IGFBP5 ILF3 IMPA1 INTS3 JCAD KALRN KCTD12 KHDRBS1 KIF5B LCOR LDAF1 LONRF3 LTBP1 LUC7L LURAP1L MAML1 MAP3K1 MAP4K5 MARCKS MAU2 MCFD2 MCL1 MICAL2 MID1 MPHOSPH9 MSN MTF1 MTF2 MTHFD1L MUC6 MYO1E MYO9A MYSM1 NDUFA12 NDUFA2 NET1 NFE2L2 NOL7 NSD1 NUP43 OSBPL8 OXNAD1 PANK3 PAPPA PARP1 PDIA6 PGM2L1 PHTF2 PIGO PIK3CB PIKFYVE PLEKHA8 PLK2 PMAIP1 PRKCB PRPF40A PSMA6 PTPRF PURB PYGO1 RAB7A RABGAP1 RAD9A RAI1 RAN RAP2B RBM27 RBM47 REEP5 RELCH RGPD3 RGPD8 RIMS3 RPS20 RPS6KA3 RUNX1 SEC24A SERPINE2 SIAH2 SKIL SLC20A2 SLC30A5 SLC39A1 SLC7A11 SMU1 SNN SPATA2 SRSF9 STAG2 STAU1 STK4 STMN1 STRIP2 SUPT16H TACC1 TADA2B TANK TAOK1 TBCE TBX3 TGFB1 THADA THBS1 TLE1 TMBIM6 TPD52 TPT1 TRA2B TXNIP UBE2D1 UGCG URB2 USO1 USP37 VEZF1 VIPAS39 VLDLR VMA21 WDHD1 YWHAE YWHAZ ZBED4 ZBTB33 ZC3H10 ZDHHC4 ZIC5 ZKSCAN1 ZNF121 ZNF430 ZNF703
Column: 40104_2024_1008_MOESM4_ESM.xlsx-Common_element_EXCL_UF-EVS-Unnamed_66

Genes (125): A2ML1 ABCC1 ACVR1B AGTRAP AKAP17A ALOX5AP APOE BECN1 C1orf226 CCDC9B CCNL1 CCR7 CDH1 CDH2 CDK9 CENPO CEP120 CHCHD4 CHRFAM7A CLEC2D COL19A1 COX15 CRIPT CSGALNACT1 CTSC DDR1 DDX19B DNAJA4 DRAM1 DUSP5 DYNAP E2F3 EDN1 ERBB2 ERBB3 ETS1 ETS2 EXTL3 EZH2 GATA6 GPR78 HIF1A HK2 IKBKB KL LAX1 LIF LIN7A MAFB MAP3K11 MAP3K9 MECP2 MED6 NAA15 NDUFS2 OXSR1 PANK3 PAX8 PDE11A PIN1 PLEKHG2 PLGRKT PLPP4 PLXND1 PODXL POLA2 POLR2F PSAPL1 PSG11 PSG3 PTCD2 PTGS2 RCC1 RER1 RIC8A RNF11 RNF115 SERPINH1 SESN2 SIRT1 SLC16A10 SLC26A2 SLC38A2 SLC8A1 SMAD3 SMAD4 SMARCA2 SNAI1 SNAP25 SNRNP48 SNTB1 SOX9 SP1 SULT1E1 TBC1D21 TFDP2 TGFB2 TMEM54 TMOD2 TNFRSF13C TRIM10 TSC22D1 TUBG1 UNG VAV3 VEGFA VPS53 ZFP1 ZNF117 ZNF195 ZNF215 ZNF394 ZNF415 ZNF440 ZNF468 ZNF525 ZNF544 ZNF584 ZNF611 ZNF625 ZNF669 ZNF772 ZNF791 ZNF844 ZNF846
Column: 40104_2024_1008_MOESM4_ESM.xlsx-Common_element_EXCL_UF-EVS-Unnamed_68

Genes (17): ARHGAP12 ATF6 CAV1 CD44 DDX3X ERN1 FZD4 GSK3B HSPA5 JAG1 JUNB KRAS NECTIN1 NFKB1 RND1 WNK1 WNT2
Column: 40104_2024_1008_MOESM4_ESM.xlsx-Common_element_EXCL_UF-EVS-Unnamed_69

Genes (294): ABL2 ACADSB ACTA2 ACTN1 ADAM10 ADARB1 AGAP3 AKAP12 ALDH5A1 ANAPC7 AOAH APEX1 APLP2 APP ARCN1 ARHGAP17 ARHGAP19 ASPNAT ATG13 ATP6V1H ATXN1L AUNIP BAHD1 BAZ2A BCKDHA BCOR BPTF BRWD1 BTAF1 C19orf25 CAD CALML4 CALR CAPRIN1 CAV2 CBX5 CCL2 CCN2 CCSAP CD59 CDCA7 CDCA7L CERK CHID1 CLTC CNBP CNIH4 COBLL1 COL1A1 COL5A1 COL6A1 COMT COPB2 CORO1C CPSF1 CSF3 CSTF1 CTSB CUL3 DCPH1 DCTPP1 DDX17 DDX21 DHX36 DICER1 DNAJC16 DST DUS1L EDEM1 EEF1D EIF4A1 EIF4G1 EIF4H EIPR1 ELP2 ENTPD4 ENTPD6 ENTREP3 EPB41L1 EVL EXT1 FAM167A FAM222B FAR1 FARP2 FBXO33 FDFT1 FGD4 FHOD1 FKBP15 FN1 FNDC3A FOXJ2 FOXK1 FXR1 GALR1 GBE1 GFPT1 GGA3 GIT1 GPATCH8 GPR107 GPR35 GRSF1 HDGF HECTD1 HEG1 HEXIM1 HIF1AN HNRNPA1 HNRNPU HOXA9 IL33R ILF3 IMP3 INSR IRAK4 IRF9 IRS4 JUN KAT6A KCNC3 KCTD12 KDM4A KDM6B KHNYN KIF1B KIF5B KIZ KLHL28 KPNA4 LAMB2 LARP1 LDLR LIG3 LIN7C LMLN LMNB1 LTBP1 LZTS2 MARCHF8 MARCHF9 MATCAP2 MDC1 MGAT4B MGST2 MIB1 MICAL3 MIER3 MMP2 MMP3 MORF4L1 MSH6 MTA1 MVB12B MYC MYH9 MYOF NAPB NDUFA13 NEDD4 NEFM NFATC2IP NIPAL3 NRIP1 NSMF NUCLEOLIN NUP50 NUP93 OSBPL2 P2RY11 PABPC3 PAFAH1B2 PALS1 PARP1 PCDHGA6 PCGF5 PDE4D PIGG PLAAT3 PLAU PLEC PLOD2 PLS3 PLXNA1 PMPCB PNPO POGZ PON2 POU2F1 PPARG PPM1F PPP1R9A PREB PRKCA PRKDC PRPF8 PSIP1 PSMD5 PTAR1 RAB1B RALGAPA2 RALGAPB RANBP3 RANBP6 RAP2C RASSF3 RBM14 RBM41 RBM47 RELA RHEB RNF19A RPL15 RPS4X SEC11A SEC24C SEMA4C SERPINE2 SF3B1 SF3B3 SFTPB SHOC2 SKI SLC16A3 SLC1A5 SLC25A53 SLC2A3 SLC30A7 SLC46A1 SLIT2 SMARCE1 SMOC1 SNAP29 SORL1 SRSF1 STAG2 SYNE1 TAF6 TAF6L TARS1 TET2 TGFB1 TGFBR1 THBS1 TMEM131 TMEM164 TMEM170A TMEM18 TMEM97 TMOD3 TNPO2 TNRC6A TRABD TRIB3 TRIM11 TRIM59 TSPAN2 TSPO TXNDC12 UBE2G1 UBE2H UBE4A UNC50 USP24 USP37 USP6NL VCPKMT WASL WDR6 WDTC1 WHAMM WIPI2 XRN2 YAP1 ZBTB40 ZBTB5 ZBTB8A ZCCHC2 ZDHHC9 ZMPSTE24 ZMYM4 ZNF10 ZNF264 ZNF280B ZNF354C ZNF43 ZNF433 ZNF460 ZNF507 ZNF543 ZNF629 ZNF768 ZSWIM4
Column: 40104_2024_1008_MOESM4_ESM.xlsx-Common_element_EXCL_UF-EVS-Unnamed_70

Genes (99): A2ML1 ABCC1 AGTRAP AKAP17A C1orf226 CCDC9B CCNL1 CDK9 CENPO CEP120 CHCHD4 CHRFAM7A CLEC2D COL19A1 COX15 CRIPT CSGALNACT1 DDR1 DDX19B DYNAP E2F3 ERBB2 EXTL3 GATA6 GRB10 HES1 HIF1A JAG1 KIT LAMC2 LAX1 LIF MAP3K9 NAA15 NDUFS2 NLK OXSR1 PANK3 PAX8 PDE11A PIN1 PLEKHG2 PLGRKT PLPP4 PLXND1 PODXL POLA2 POLR2F PSAPL1 PSG11 PSG3 PTCD2 RCC1 RER1 RIC8A RNF11 RNF115 SERPINH1 SESN2 SET SETD2 SLC16A10 SLC26A2 SLC38A2 SLC8A1 SNAI1 SNAP25 SNRNP48 SNTB1 TAF9B TBC1D21 TFDP2 TMOD2 TNFRSF13C TRIM10 TSC22D1 TUBG1 VAV3 VEGFA VPS53 ZEB1 ZFP1 ZNF117 ZNF195 ZNF215 ZNF394 ZNF415 ZNF440 ZNF468 ZNF525 ZNF544 ZNF584 ZNF611 ZNF625 ZNF669 ZNF772 ZNF791 ZNF844 ZNF846
Column: 40104_2024_1008_MOESM4_ESM.xlsx-Common_element_EXCL_UF-EVS-Unnamed_72

Genes (290): ABL2 ACADSB ACTN1 ACTR1B ADAM10 ADARB1 AGAP3 AGPAT2 AKAP12 ALDH5A1 ANAPC7 AOAH APEX1 APLP2 APP ARCN1 ARHGAP17 ARHGAP29 ASPNAT ATF7IP ATG13 ATP6V1H AUNIP BAHD1 BAZ2A BCKDHA BCOR BPTF BRWD1 BTAF1 C19orf25 CAD CALML4 CALR CAPRIN1 CBX5 CCN2 CCND2 CCSAP CD44 CD59 CDCA7 CDCA7L CHID1 CLTC CNBP CNIH4 COBLL1 COL5A1 COL6A1 COMT COPB2 CORO1C CPSF1 CSF3 CSTF1 CTSB CUL3 DCPH1 DCTPP1 DDX17 DHX36 DICER1 DNAJC16 DST DUS1L EDEM1 EEF1D EIF4A1 EIF4G1 EIF4H EIPR1 ELP2 ENAH ENTPD4 ENTPD6 ENTREP3 EPB41L1 EVL EXT1 FAM167A FAM222B FAR1 FARP2 FBXO33 FDFT1 FGD4 FHOD1 FKBP15 FN1 FNDC3A FOXJ2 FOXK1 FXR1 GALR1 GBE1 GFPT1 GGA3 GIT1 GK5 GPR107 GPR35 GRSF1 HDGF HECTD1 HEG1 HEXIM1 HEY1 HIF1AN HNRNPA1 HNRNPU HOXA9 IL33R ILF3 IMP3 INSR IRAK4 IRF9 IRS4 JUN JUNB KAT6A KCNC3 KCTD12 KDM4A KDM6B KHNYN KIF1B KIF5B KIZ KLHL28 KPNA4 KRAS LAMB2 LARP1 LDLR LIG3 LMLN LMNB1 LMO4 LSS LTBP1 LZTS2 MARCHF8 MARCHF9 MATCAP2 MDC1 MGAT4B MGST2 MIB1 MICAL3 MIER3 MMP2 MORF4L1 MSH6 MTA1 MVB12B MYC MYH9 MYOF NAPB NDUFA13 NEDD4 NEFM NFATC2IP NIPAL3 NOXA1 NRIP1 NSMF NUCLEOLIN NUP93 OSBPL2 P2RY11 PABPC3 PAFAH1B2 PARP1 PCDHGA6 PCGF5 PDE4D PIGG PIGO PLEC PLS3 PLXNA1 PMPCB PNPO POGZ PON2 POU2F1 PPM1F PPP1R9A PREB PRKCA PRKDC PRPF8 PSIP1 RAB1B RALGAPA2 RALGAPB RANBP3 RANBP6 RAP2C RASSF3 RBM14 RBM41 RBM47 RHEB RNF19A RPL15 RPS4X RTN4 SEC11A SEC24C SEMA4C SERINC2 SERPINE2 SF3B1 SF3B3 SFTPB SH3PXD2A SHOC2 SKI SLC16A3 SLC1A5 SLC25A53 SLC2A3 SLC30A7 SLC46A1 SLIT2 SMARCE1 SMOC1 SNAP29 SORL1 SRSF1 STAG2 SYNE1 TAF6 TAF6L TARS1 TEX2 THBS1 TMEM131 TMEM164 TMEM170A TMEM18 TMEM97 TMOD3 TNPO2 TNRC6B TRABD TRIB3 TRIM11 TRIM59 TSPO TXNDC12 UBE2G1 UBE2H UBE4A UNC50 USP24 USP37 USP6NL VCPKMT WASL WDR6 WDTC1 WIPI2 WNK1 XRN2 YAP1 YY1AP1 ZBTB40 ZBTB5 ZBTB8A ZCCHC2 ZDHHC9 ZMPSTE24 ZMYM4 ZNF10 ZNF264 ZNF280B ZNF354C ZNF433 ZNF460 ZNF507 ZNF543 ZNF629 ZNF768 ZSWIM4 ZSWIM9
Column: 40104_2024_1008_MOESM4_ESM.xlsx-Common_element_EXCL_UF-EVS-Unnamed_74

Genes (304): ADGRL2 AHDC1 ALAD ALG1 ANGEL2 ANKRD12 ANKRD50 ANKRD52 AP2B1 AP3S2 AQP5 ARC ARFGEF1 ARHGAP1 ARHGAP12 ARPIN-AP3S2 ATG2B ATM ATMIN ATP6V1C1 ATXN7 B4GALT1 BACE1 BAHD1 BCL3 BCL7A BCL7B BMP3 BMPR2 BRD9 BTBD10 BTG1 C11orf96 C6orf132 CA13 CAB39 CALM1 CAMSAP2 CAPRIN2 CASZ1 CBX5 CBX7 CCAR2 CCDC80 CCL1 CCN2 CD2AP CDK19 CEMIP2 CEP170 CEP43 CEP55 CERCAM CFL2 CHD9 CHEK2 CIT CLVS2 COX10 CPPED1 CREB1 CREB3L2 CREBL2 CSNK1G1 CTR9 CUL5 CYP19A1 DAAM2 DAD1 DCAF8 DCC DCP2 DCUN1D3 DDX3Y DEF8 DENND6A DEPDC1 DGKH DHX40 DIP2A DMXL2 DSN1 DYNC1LI2 DYNLL2 EGLN3 EHD1 EIF3L ELL2 ELOVL4 EOGT EPS15 ESR1 ETV3 F8 FAT3 FBLIM1 FBXO10 FBXO48 FBXO8 FNDC3A FOXQ1 FRS2 FYCO1 FZD6 GAK GATAD2B GCM1 GDNF GNPTAB GPAM GPATCH8 GRB10 HABP4 HADHB HARS1 HDAC4 HEG1 HHEX HIC1 HIF1AN HMGCS1 HOMER1 HOXA9 HOXC8 IDNK IER3IP1 IGF1 IKZF1 ITGA2 ITPR1 JAZF1 KAT2B KATNAL1 KCTD20 KICS2 KIF13A KIF3A KITLG KLF13 KLHDC2 KLHL11 KLHL3 KMT5B MACF1 MAP3K14 MAP3K9 MAP7 MAVS MBD3 MCC MCRIP2 MEF2A MEF2D MFF MFSD6 MID1IP1 MIER1 MIGA1 MIGA2 MLLT10 MMGT1 MPHOSPH9 MRPL19 MRPL32 MTHFD1 MTMR12 MTMR6 MTOR MTRR MTX3 MXD1 MYCN NACC1 NCKAP5 NDEL1 NDRG1 NICN1 NR3C1 NUS1 ODF4 OTUD4 PAFAH1B2 PALLD PALM2AKAP2 PDE4D PDRG1 PDZD11 PGK1 PLAU PLEKHF2 PLXNC1 POLI PPP6R2 PRICKLE2 PRKN PRR14L PRUNE2 PSMD9 PTCD2 PTP4A1 PTPRB PTPRG PURG PXYLP1 RAB1A RAB34 RAB5B RACGAP1 RAP1B RAP2C RAPGEF4 RAPGEF6 RASSF1 RBBP8 RBM20 RBM25 RBM38 RCOR1 RDH11 RHEBL1 RLIM RNF216 ROR1 RPF2 RRAS2 S1PR2 SAMD1 SBF2 SDE2 SEC61A1 SEC63 SEL1L3 SEMA6B SESTD1 SFTPA1 SGTB SH3KBP1 SIX4 SLC12A7 SLC25A12 SLC27A1 SLC37A1 SLC44A1 SLC46A1 SLC4A7 SMAD4 SMARCA2 SMOC1 SNAPIN SPART SPTY2D1 SRSF7 STAT3 STAT5B STEAP2 STX16 TCF4 TENT2 TENT5A TENT5C TES TFB1M TGFB1 TLR2 TMEM117 TMEM9B TMTC1 TNFAIP3 TNFRSF11A TNFRSF1B TNIP1 TNKS TNPO2 TOM1L2 TP53INP1 TRIM2 TRIM37 TRIM59 TRPC3 TSC22D3 UBN2 VAMP1 VPS26C WBP4 WDR1 WEE1 WNK3 WNT10A WNT7B XIAP XYLT2 YTHDC1 ZBTB47 ZBTB7B ZCCHC14 ZFHX4 ZFYVE26 ZNF154 ZNF417 ZNF507 ZNF521 ZNF526 ZNF544 ZNF618
Column: 40104_2024_1008_MOESM4_ESM.xlsx-Common_element_EXCL_UF-EVS-Unnamed_76

Genes (369): ABHD14B ABHD17C ABHD5 ACBD5 ACSL4 ACTB ACVR1 ADGRL2 ADIPOR2 ADRM1 ADSS2 AFF1 AFTPH AGPAT5 ALG2 AMMECR1L ANKIB1 ANKRD10 ARAP2 ARHGAP11A ARHGEF26 ARID4B ARL6IP1 ARL8A ARMC8 ARPP19 ARRDC3 ATF2 ATG14 ATG16L1 ATG5 ATP6V0E1 ATP6V1B2 ATPAF1 ATXN1 ATXN7L1 AZIN1 BAMBI BCL2L11 BEND3 BLCAP BRWD1 BRWD3 BTBD3 BTBD7 BTF3L4 C2orf42 CAMSAP1 CAMTA1 CBY1 CC2D1A CCDC137 CCNA2 CCND2 CCNL1 CCNT2 CCSER2 CD164 CD46 CENPN CEP350 CGAS CGN CHEK1 CHERP CLIC4 CLIP1 CLOCK CNOT4 CNOT6 CNOT7 COQ10B CPD CREBRF CYP2U1 DBN1 DCAF7 DDX3X DDX6 DEGS1 DERL1 DICER1 DLG5 DNAJA2 DNMT1 DUT E2F8 EEIG1 EFR3A EIF4A2 EIF4E2 ELMOD2 ELOVL5 ENPP4 ENPP5 EPC1 EPN2 ERCC4 ESYT1 EVI5L EXOC7 FAS FBXO28 FKBP15 FN3KRP FOXP1 FRMD6 FXR1 FYRD1 G3BP2 GET3 GFOD1 GFPT1 GIGYF1 GINS1 GIT2 GMEB2 GMFB GPR137B GRSF1 GSKIP H4C14 H4C15 HBP1 HECW2 HIPK1 HIPK3 HNRNPA1 HNRNPF HNRNPU HNRNPUL1 HOXA5 HPRT1 IMPDH1 INO80 JARID2 KCNJ2 KCTD10 KHDC4 KLF10 KLHL20 KLHL21 KLHL42 KPNA6 LBR LCLAT1 LDLR LIN9 LMLN LONRF1 LPGAT1 LRIG3 LRP8 LTN1 LZIC MALT1 MAP2K3 MAP3K1 MAPK1 MAPK14 MAPRE3 MB21D2 MBD4 MBNL1 MBNL2 MBNL3 MBOAT7 MECP2 MED12L MLEC MOB1B MOSPD2 MPRIP MREG MRPL17 MRTFB MSMO1 MTCL2 MYLIP NACC2 NAPB NCBP2 NCOA3 NDUFB2 NF1 NFATC2IP NFIA NFIB NIPA1 NPTN NR3C2 NRBF2 NRBP1 NUFIP2 NUP54 NUTF2 OCRL OTUD1 OTUD7B PABPC4L PAICS PATL1 PCDH10 PDE4A PFN1 PFN2 PGM2L1 PHAF1 PHF13 PHLDA3 PIGS PIK3R3 PNRC1 POGZ PPARA PPP1R15B PPP2R5E PPP6R1 PPTC7 PRKAA1 PRKACB PRRG4 PSAP PTBP2 PTEN PTPN4 QKI RAB14 RAB18 RAB21 RAB2B RAB8B RAF1 RAN RAP1A RAPGEF2 RASA1 RASSF2 RASSF5 REEP3 RELCH RGL1 RHOB RNF11 RNF111 RNF145 RNF167 RNF41 RNF44 RORA RPA2 RPS4Y1 RRAGD SACK1D SAMD8 SATB1 SCD SEC23B SECISBP2L SEL1L SEMA4C SEPHS2 SERBP1 SERINC3 SESN3 SF3B3 SGK1 SHCBP1 SIVA1 SKIL SLAIN1 SLC30A7 SLC35D1 SLC38A2 SLC48A1 SLC6A8 SLC7A11 SLC9A1 SLC9A6 SLMAP SMAD5 SMCR8 SMG1 SMYD2 SNX17 SNX5 SOCS1 SOCS3 SOCS4 SON SOX4 SOX6 SPATA2 SPTSSA STK38 STK4 STOX2 STX12 STX6 SUZ12 SYBU TAF4 TBC1D13 TBC1D25 TBC1D4 TGFBR2 TGIF1 TGOLN2 THBS1 THOP1 TMBIM6 TMEM106B TMEM138 TMEM45A TMEM64 TMOD3 TNFRSF10B TNFRSF12A TNRC6A TNRC6B TP53 TPGS2 TRAK2 TRIM33 TXLNG UBE2A UBE2D3 UBL3 USP13 USP37 USP8 VAMP3 VPS37A VPS37B VPS4B WAC WASL WBP1L WBP2 WDR20 WDR26 WDR33 WDR45B WNK1 YTHDF1 YY1 ZBTB18 ZBTB4 ZDHHC18 ZDHHC7 ZER1 ZFAND5 ZFYVE9 ZIC5 ZMAT3 ZMYM2 ZMYND11 ZNF107 ZNF134 ZNF138 ZNF217 ZNF367 ZNF567 ZNF644 ZNF680 ZNF711 ZNF721 ZNF772 ZNF800
Column: 40104_2024_1008_MOESM4_ESM.xlsx-Common_element_EXCL_UF-EVS-Unnamed_77

Genes (857): ABCB7 ABCC3 ABR ABTB3 ACAP2 ACD ACP1 ACTL6A ADAM10 ADAMTS1 ADARB1 ADD3 ADNP ADNP2 AEN AGFG1 AGPAT3 AHNAK AKAP1 AKAP9 AKIRIN1 ALDOA AMOTL1 ANAPC5 ANKRD17 ANLN ANP32B AP1B1 AP1G1 AP2M1 APP AREL1 ARHGAP19 ARHGAP22 ARHGAP35 ARHGAP5 ARHGEF18 ARID1A ARK2C ARK2N ARL10 ARPC1A ARPC2 ASB6 ASNS ASXL2 ATG4C ATG9A ATL2 ATP11A ATP2A2 ATP2B4 ATP6V1G1 ATXN1L ATXN7L3B AUH B2M B3GNT5 B4GALT3 B4GALT5 BACH1 BAG5 BAZ1B BBX BCAS4 BDKRB2 BFAR BNIP1 BRAF BRD1 BRD10 BRK1 BROX BTG2 BUB3 C12orf76 C18orf54 C1RL C21orf91 C2orf69 C4orf33 C5orf24 C6orf136 C6orf62 C6orf89 CACUL1 CADM4 CALCRL CALD1 CALM2 CALU CAPZA1 CARM1 CASP10 CAST CAV1 CBX6 CCAR2 CCDC12 CCDC126 CCDC144A CCDC186 CCDC47 CCDC88A CCM2 CCN1 CCNB1 CCND1 CCNE2 CCNG2 CCT5 CCT8 CD47 CDC42BPA CDC50A CDH11 CDK14 CDKAL1 CDKN1A CDKN1B CDS1 CEBPG CELSR1 CENPA CENPF CEP104 CETN3 CGGBP1 CHAC1 CHD2 CHIC1 CHM CHMP4B CISD3 CITED2 CLIP4 CLN6 CLTC CMC2 CNBP CNIH3 CNIH4 CNOT1 CNOT9 COBLL1 COG5 COL1A2 COL3A1 COL6A2 COLGALT1 COPS4 COX6A1 CPEB2 CRCP CRIM1 CRIPTO CRK CRKL CSDE1 CSF2RB CSMD1 CSRNP3 CSTF2T CTCF CUX1 CYB561D1 CYLD CYSTM1 DAZAP2 DBF4 DCAKD DCUN1D4 DDRGK1 DDX1 DDX17 DDX21 DDX5 DEDD2 DEK DEPDC1B DHRS3 DHX30 DHX33 DIAPH1 DIPK1A DIS3L2 DIXDC1 DLG1 DNAJA1 DNAJB14 DNAJC7 DNAJC8 DNAL1 DPYSL5 DR1 DSE DSEL DTL DUSP5 DUSP7 DYNC1H1 DYRK1A E2F1 E2F2 E2F3 EAF1 ECE2 EDARADD EDEM1 EEF2KMT EFNB2 EIF1AD EIF1AX EIF2A EIF2AK1 EIF4G2 EIF4G3 ELAVL1 ELK3 ELK4 ELOA ELP2 EMC10 ENC1 ENTPD4 EPC2 ERBIN ERLIN1 ERO1A EWSR1 EXOC6B EXOSC7 EXTL3 F3 FAM114A1 FAM13C FAM162A FAM168A FAM169A FAM217B FAM241A FAM91A1 FANCC FASTK FASTKD5 FAT1 FBL FBN2 FBRSL1 FBXL5 FBXW2 FCRLA FEM1A FEM1B FEM1C FERRY3 FGF2 FGF7 FGFR2 FHIP1A FHIP2A FICD FKBP10 FLCN FLRT2 FMR1 FN1 FOXF2 FOXP2 FRY FUT4 FYN FZD5 G0S2 G2E3 GAA GABARAPL1 GALNT18 GART GATA6 GCLC GCSH GEMIN7 GID4 GLCE GLS GNAI3 GOLM1 GPBP1 GPCPD1 GPR176 GRIK3 GSC GSK3B GSPT1 GTF2A1 GTF2H1 GTPBP10 H2BC5 H3-3B HAPSTR1 HAT1 HBS1L HCFC1 HCFC2 HDAC5 HDLBP HECTD1 HECTD3 HEMK2 HGFAC HIF1A HIGD2A HM13 HMBOX1 HNRNPC HNRNPLL HOXB3 HOXB9 HSP90B1 HYCC2 IARS1 ID4 IFI44 IGF1R IGF2R IGSF3 IL1R1 INA INF2 INHBA INPP4B INSIG2 INTS14 IP6K1 IP6K2 IPO7 IRF2BP2 IRF4 ITGB1 ITGB8 ITM2B IVNS1ABP JADE1 JMY JUND KANSL1 KBTBD2 KBTBD6 KBTBD8 KCNQ5 KDM2A KDM5B KDM6A KIAA0825 KIAA0930 KIF11 KIF18B KIF1B KIF2A KIFBP KLF12 KLF3 KLHL15 KMT2A KMT2C KPNA2 KPNA3 LAMC1 LARS1 LDAF1 LDOC1 LEMD3 LGALSL LIF LMTK2 LONRF3 LRCH1 LRCH3 LRIG1 LRRC8B LRRTM4 LSM4 LTV1 LY75 LY75-CD302 MADD MAFG MAP3K2 MAP3K21 MAP4 MAP4K5 MAPK8 MARCHF7 MARCHF9 MARK1 MAT2A MATN3 MAZ MBD2 MBD6 MBTPS2 MCTS1 MDM2 MED13 MED13L MED21 MEX3B MEX3C MFHAS1 MFSD2A MGA MGAT4A MGRN1 MICAL3 MID1 MIER3 MINDY2 MINK1 MOCS3 MORC3 MOSMO MRPS2 MRRF MT-CYB MTF1 MTFR1 MTMR1 MTMR3 MTPAP MXRA7 NAA25 NAP1L1 NAPEPLD NAV1 NCAPD2 NCDN NCKAP1 NCOA4 NDFIP1 NDFIP2 NFIC NFX1 NIPAL2 NIPBL NKAPD1 NLN NME4 NMT2 NOP58 NPTX1 NR2C2 NRARP NRDE2 NSMAF NT5C2 NUCKS1 NUDT19 NUDT21 NUP133 NUP153 NUP35 NUP58 NXT1 OGG1 OSBPL6 PACS1 PAFAH1B1 PAIP2 PARD3 PARD6B PARM1 PCDH7 PCDH9 PCDHA9 PCLAF PCNA PCSK7 PDCD10 PDCD6IP PDE3B PDLIM5 PDS5A PDSS1 PEA15 PEDS1-UBE2V1 PELI1 PFDN4 PGAP2 PGGT1B PHACTR1 PHC3 PHF12 PHF20 PHF6 PHLDA1 PHTF2 PI4KB PIGBOS1 PIK3R5 PIKFYVE PIP4K2A PJA2 PKM PLAG1 PLCL1 PLRG1 PLXNA4 PMEPA1 PNISR POLE3 POLG POLR2A POLR2B POP7 POSTN POU2F1 PPARD PPARGC1B PPIL1 PPM1A PPP2R1B PPP2R2A PPP2R5A PPP3R1 PPP4R3A PPP6R3 PRC1 PRDM2 PRDM5 PREPL PRKAR2A PRKCZ PRKD3 PRKX PROSER1 PROX1 PRPF38A PRPF8 PRRC2C PRRT3 PSMA4 PSME3 PTAR1 PTGES2 PTGES3 PTPA PTX3 PUM1 PUM2 PURA PURB PWP2 PYGO1 PYGO2 RAB23 RAB2A RAB3GAP2 RABGGTB RAD51B RADX RANBP6 RAP2B RBCK1 RBM12B RBM14 RBPJ RC3H1 RC3H2 RCAN3 RCN2 RDX RERE REST REV1 REV3L REXO1 RFFL RGMB RICTOR RIOK1 RNF139 RNF220 RNMT RO60 RPL15 RPL27A RPS13 RPS23 RPS3 RPS6KA5 RRAGC RREB1 RRM1 RSPRY1 RSU1 RTL10 RTRAF RUNX2 RYR2 S100PBP S1PR1 SAAL1 SALL1 SAMD12 SAMD4A SAMHD1 SAMTOR SAR1A SAR1B SCML1 SCYL2 SDAD1 SDC1 SEC11A SEC23IP SEC24C SELENOF SEPTIN7 SERINC1 SERINC5 SERPINE2 SERTAD2 SET SETD5 SETD7 SF3A1 SFT2D2 SGPP1 SH2D3C SH3BP5L SHISA5 SHTN1 SIK1 SIN3B SIPA1L1 SIPA1L2 SKIDA1 SLC22A5 SLC25A44 SLC25A5 SLC2A13 SLC30A4 SLC30A8 SLC31A2 SLC35F1 SLC39A4 SLC39A8 SLC49A4 SLC67A2 SLC6A11 SLC6A6 SLC9A2 SLF2 SLFN11 SMAP1 SMARCA5 SMARCAD1 SMARCD2 SMC2 SMCHD1 SNAI2 SNPH SNX27 SNX3 SOCS5 SOCS6 SOCS7 SORT1 SOX11 SP1 SPAST SPG21 SPHK2 SPOPL SPRED2 SPRYD3 SPRYD4 SRP54 SRP9 SRPK2 SRSF4 SRSF6 ST3GAL5 STARD3NL STK24 STK26 STK35 STRN3 STX11 STYX SUMO3 SV2A SYN2 SYNCRIP SYPL1 TAB2 TAF3 TANGO2 TAOK1 TASOR2 TBC1D10B TBPL1 TET3 TEX261 TGFBI TGFBRAP1 TIMM23 TIMM29 TIPARP TIPIN TJAP1 TK2 TLE3 TLN1 TLR10 TM9SF3 TMED2 TMED7 TMEFF1 TMEM127 TMEM132B TMEM167B TMEM170A TMEM245 TMEM25 TMEM267 TMEM41A TMX4 TNPO1 TNRC6C TOGARAM1 TOMM22 TOR1AIP1 TOR1AIP2 TPM4 TRIM11 TRIM23 TRIM26 TRIM28 TRIM39 TRIP12 TSHZ3 TSPAN12 TSR1 TTC9 TUB TULP4 TWF1 TWIST2 TXLNA TXNIP UACA UBA52 UBAC2 UBAP2L UBB UBE2D2 UBE2K UBE2Q1 UBE3D UBE4A UBQLN1 UBQLN2 UCHL1 UCHL5 UFM1 UGCG UHMK1 UNC13A URGCP URGCP-MRPS24 USF3 USP12 USP14 USP33 USP35 USP7 VANGL1 VAPA VAPB VCPIP1 VEGFA VGLL4 VPS35 VPS45 VTI1A WARS1 WDR44 WDR74 WNT3 WTAP XPO1 XPO4 XRCC5 YAF2 YAP1 YBX1 YOD1 YTHDF2 YTHDF3 ZBTB10 ZBTB11 ZBTB14 ZBTB34 ZBTB37 ZC3HAV1 ZDHHC6 ZFHX3 ZFP36L2 ZFP91 ZFPM2 ZIK1 ZNF100 ZNF117 ZNF146 ZNF17 ZNF180 ZNF224 ZNF227 ZNF23 ZNF264 ZNF267 ZNF280B ZNF281 ZNF287 ZNF304 ZNF317 ZNF324 ZNF354B ZNF430 ZNF460 ZNF484 ZNF503 ZNF516 ZNF518A ZNF518B ZNF562 ZNF583 ZNF584 ZNF585A ZNF621 ZNF639 ZNF678 ZNF703 ZNF704 ZNF710 ZNF718 ZNF726 ZNF736 ZNF738 ZNF792 ZNF805 ZNF83 ZNF92 ZNRF3 ZRANB1
Column: 40104_2024_1008_MOESM4_ESM.xlsx-Common_element_EXCL_UF-EVS-Unnamed_78

Paper: PMC10993494 (part 10 of 10)
